Source: Rummagene, which extracts columns of genes from supplementary tables. Genes are given as human symbols even where the study used another organism, and not in the table's order.

Genes (18): DGAT1 DGAT2 DNMT1 ELOVL2 ELOVL5 FADS1 FFAR1 FFAR4 GOT2 LIPG LPL PGK1 POLR1B SCD SLC27A1 SLC2A1 TBP TRDMT1
Column: pone.0235217.s001.xlsx-Gene_name_Accession_number-Unnamed_2
Caption: (XLSX)  Click here for additional data file

Paper: PMC7310831
